Paper: PMC6877586
Gene lists read by software from the paper's tables and supplementary files (Rummagene). Names were converted to human gene symbols, whatever the organism studied; row order is not kept.

Column: 41598_2019_53901_MOESM2_ESM.xlsx-S4-Supplementary_Table_S4_Intersection_of_the_top_100_expressed_genes_after_removal_of_genes_of_uncertain_function
Caption: and the number of transcripts discovered for each dataset is summarized in Supplementary Table **S1**  Supplementary Dataset
Genes (54): RPLP1, RPS10, RPS8, RPLP0, RPL18A, RPL27, UBA52, S100A4, RPS9, ITM2C, LIMD2, ACTB, RPL28, ARHGDIB, MT-ATP6, RPS29, RPL13A, RPL36, LAPTM5, RPS20, FAU, TPT1, RPS16, CFL1, CD81, RPS18, LSP1, RPL13, RPS7, MT-CO1, RPL32, RPLP2, RPL8, TXNIP, RPS11, RPL38, RPL31, RPL37, RPSA, ZYX, CD74, OAZ1, ACTG1, RPS21, RPS19, SDS, RPL11, ARPC1B, GNLY, RPS2, RPL18, GPX1, PSAP, B2M

Column: 41598_2019_53901_MOESM2_ESM.xlsx-S4-Unnamed_1
Caption: and the number of transcripts discovered for each dataset is summarized in Supplementary Table **S1**  Supplementary Dataset
Genes (64): RPL18A, FTH1, RPL19, LAPTM5, RPS18, RPL32, SDS, CD74, TPT1, RACK1, RPSA, OAZ1, RPLP2, ACTG1, PPDPF, RPL38, RPS3A, ARPC1B, RPS11, CFL1, TYROBP, RPL13, RPS2, RPS8, RPL24, RPL36, RPL28, RPS16, RPLP0, RPL13A, MT-CO3, RPL31, RPLP1, RPL11, S100A4, RPS19, RPS17, RPL8, RPS27A, B2M, RPS21, RPS9, ZYX, RPS10, RPS29, RPS7, MT-ND3, MT-ATP6, RPS20, CORO1A, RPL23A, ACTB, UBB, FAU, RPL37, COTL1, RPS26, RPL18, IFITM3, GPX1, UBA52, RPS5, GNLY, ARHGDIB

Column: 41598_2019_53901_MOESM2_ESM.xlsx-S4-Unnamed_2
Caption: and the number of transcripts discovered for each dataset is summarized in Supplementary Table **S1**  Supplementary Dataset
Genes (62): RPS8, RPS17, RPS16, RPS29, MT-ND4, RPL23A, RPS21, RPL27, RPS9, UBA52, RPL31, CORO1A, MT-CO2, ACTG1, RPL11, RPS11, ARHGDIB, RPL18, RPL28, FAU, RPS18, SRGN, COTL1, RPL8, SDS, RPL13A, RPL36, PSAP, S100A4, RPS19, CD74, MT-ND3, MT-CYB, RPLP0, RPL13, MT-CO1, RPS2, RPLP2, RPS10, OAZ1, RPS26, MT-ND4L, TXNIP, GPX1, MT-CO3, B2M, MT-ATP6, RPS27A, LAPTM5, RPS7, RPLP1, TPT1, RPS5, RPL32, RPL37, RPS20, RPL19, RPSA, FTH1, ZYX, RPL18A, ACTB

Column: 41598_2019_53901_MOESM2_ESM.xlsx-S4-Unnamed_3
Caption: and the number of transcripts discovered for each dataset is summarized in Supplementary Table **S1**  Supplementary Dataset
Genes (54): RPS16, RPL28, RPS29, RPS2, VIM, RPL35, RPS20, RPS7, RPS18, RPS19, RPL12, FAU, RPL8, ARHGDIB, GNLY, RPS14, LAPTM5, TPT1, RPLP0, RPS8, RPL23, RPLP2, RPL36, UBA52, OAZ1, RPS15, SDS, GPX1, RPL14, S100A4, RPL13A, ZYX, RPL18A, ACTB, ARPC1B, RPLP1, MT-ATP6, RPL31, B2M, TMSB4X, RPL11, CD74, CFL1, RPS9, RPS10, RPL13, RPSA, RPS11, RPL37, ACTG1, RPL18, RPS21, RPL38, RPL32

Column: 41598_2019_53901_MOESM2_ESM.xlsx-S4-Unnamed_4
Caption: and the number of transcripts discovered for each dataset is summarized in Supplementary Table **S1**  Supplementary Dataset
Genes (61): RPL32, RPS2, TMSB4X, B2M, RPL8, RPL28, ZYX, RPS9, ACTB, CRIP1, RPS16, RPL18A, CD74, RPL13, RPL12, TSC22D3, RPSA, RPS10, RPS20, RPL13A, FAU, ARHGDIB, RPL18, TXNIP, RPS7, GPX1, SDS, RPL35, TPT1, RPL27, ACTG1, PSAP, RPS11, RPL23, UBA52, VIM, RPL14, RPLP0, RPL11, TMSB10, RPL36, RPL31, LAPTM5, MT-ATP6, RPS21, RPL37, RPLP2, RPL27A, OAZ1, RPS19, RPS8, RPS15, RPLP1, BTG1, EEF2, RPS29, RPS28, RPS18, RPS14, MT-CO1, S100A4

Column: 41598_2019_53901_MOESM2_ESM.xlsx-S4-Unnamed_5
Caption: and the number of transcripts discovered for each dataset is summarized in Supplementary Table **S1**  Supplementary Dataset
Genes (78): RPS3, RPS23, RPS27, RPS25, COTL1, GPX1, RPS29, RPL35, SERF2, MT-ATP6, RPL4, RPLP1, RPL23, RPL18, TPT1, CD74, TMSB4X, MT-ND3, VIM, ACTG1, RPL37, RPL36, RPS2, RPL28, MT-CO3, RPL12, RPS9, RPLP0, RPS14, MYL6, RPS19, RPL29, FTH1, RPL18A, RPL6, UBA52, RPL31, ZYX, FAU, RPS26, RPL3, RPL21, RPS15, OAZ1, RPS7, SDS, RPS12, RPSA, RPL10, RPL13, RPS16, RPL19, RPL11, RPL8, RPS11, ACTB, RPS24, RPL7A, RPS27A, RPL14, RPS17, S100A4, LAPTM5, RPS21, RPS18, ARHGDIB, RPL23A, CORO1A, RPS5, RPLP2, RPL13A, RPS6, RPL32, RPS20, RPS8, RPL35A, B2M, RPS10

Column: 41598_2019_53901_MOESM2_ESM.xlsx-S4-Unnamed_6
Caption: and the number of transcripts discovered for each dataset is summarized in Supplementary Table **S1**  Supplementary Dataset
Genes (61): RPS11, RPS7, ACTG1, RPS18, RPL18, RPL31, CD74, ACTB, CORO1A, RPL36, RPL13, RPL37, RPL23A, RPLP2, RPS17, GPX1, RPS2, RPS14, RPL8, B2M, RPL12, RPS20, TPT1, RPS16, MT-ATP6, S100A4, RPS5, TMSB4X, RPS8, RPL18A, RPL14, RPLP1, RPL11, RPL23, OAZ1, FTH1, ZYX, RPLP0, RPL32, RPS21, RPL19, MT-ND3, ARHGDIB, RPL35, RPS26, RPS19, RPS15, UBA52, SDS, VIM, RPL13A, RPS27A, MT-CO3, COTL1, FAU, RPL28, RPS9, RPS29, RPS10, RPSA, LAPTM5

Column: 41598_2019_53901_MOESM2_ESM.xlsx-S6-Unnamed_1
Caption: and the number of transcripts discovered for each dataset is summarized in Supplementary Table **S1**  Supplementary Dataset
Genes (556): LAMB2, TSLIG3B, CCDC24, CPEB4, DCUN1D4, CENPW, KBTBD7, PTX3, ZNF23, AGL, ARHGAP21, WASHC3, CCDC154, NDUFAF4, SGPP1, P2RY14, FBXL4, TBX19, SLC35E3, KRABD2, MANSC1, PROK2, FMO5, APBB2, PPP2R3C, SP4, POLK, RMI2, TTLL5, ACSL3, MTF2, DLD, TPST1, ABHD14A, GLMN, RNF217, ZFP62, TSHZ3, GPT2, CIBAR1, SERPINF2, QTMAN, ZNF346, TFB1M, CREM, ZNF697, CWC27, AQP11, MCC, TRPT1, ALPK3, SLC49A4, YARS2, TMEM121B, SLC8A1, FZD5, SPATS2L, ELOVL6, BLTP1, KLRB1, ATP1B1, PAPSS2, LIN54, ZNF568, FPGT, PEX3, ARID2, STAU2, TIAM2, TCTN2, CLDN12, C3AR1, LATS1, TMEM216, GSS, CTTNBP2NL, PID1, RGS16, ZMYND10, TASP1, SOS1, TNFSF12, CACNB2, NPL, PMVK, ENY2, ASF1A, ALDOC, DNAJC13, ZSWIM6, SLC35F5, PDS5B, EBF1, CEP350, RLF, ZNF696, IGFBP2, SVIP, DNAJC24, GORAB, PCGF1, SIGLEC11, HEATR3, P2RY12, CSPP1, HYAL2, LIPT1, CLYBL, RFX7, CACNG6, IL27, PRDM10, SLFN12, PRIM1, CCR10, TNFRSF17, NUDCD1, FASTKD5, BBS10, MBD5, ALMS1, PAQR7, ZNF205, DECR1, FUCA2, ANKRD34A, GANC, NFXL1, PREPL, KLHL27, IL1R2, BMP6, TM7SF2, NDUFAF2, EID3, VANGL1, SLC25A33, FFAR3, ASPHD2, KIFAP3, EVI5, CDH24, SDAD1, DBNDD1, DOCK5, GPAM, TIMMDC1, PIGF, PELI2, RORA, MYOF, CKAP2, TOGARAM1, TRPS1, SCMH1, GNPDA2, ELMOD2, COX5A, DDHD1, NHLRC2, HBEGF, PEX13, MTIF2, WNT10A, ORC5, PCBP3, MMS22L, TRPM7, SH3PXD2B, TRIM59, BAIAP3, USP33, NLRC4, EBPL, SNX14, USP46, SESTD1, UCHL3, CCNT2, SKIL, METTL8, MINPP1, BRMS1L, STK39, TMEM168, IFT27, PLA2G4A, MYO9A, VPS54, SPAG5, USP45, LTF, WDR47, MMP9, MCRIP2, RAD51, REL, MAP3K6, MTX2, DCDC2B, SETMAR, TMPPE, DCAF6, NT5E, DRC4, KCTD7, ZMAT3, TBK1, SLC9B2, GCHFR, IL18, TXNDC17, PPARGC1B, CEP41, SRR, MOB1B, HCFC2, GFOD1, ITGAV, RASA2, RSPH9, OSGIN1, FLT3, FOXM1, ANKRD37, OSBPL10, IL1RAP, SKP2, MANEA, HBM, CAPRIN2, SLC12A2, GALC, DCUN1D1, USP31, HELLS, FILIP1L, FANCI, IQCB1, LZTFL1, LPAR6, MON2, SDC4, CCDC112, BCL2L2, MDP1, KIT, CHUK, ATAD2B, STK3, BORA, KLHL20, ORC3, ZNF175, SEC24A, CHMP2B, ZNF436, METTL13, NHEJ1, SPAG1, SEMA6C, SRSF12, ALKBH2, FASTKD3, MYEF2, FSTL1, OSBPL3, RNFT1, UBE2E2, ZNF10, NF1, STK36, THAP8, HAGHL, PPFIBP1, PIK3CB, TDRKH, GCA, CTRL, ATG5, EXT1, CENPL, RWDD3, CCDC126, REEP6, FEZ1, AFG2A, ZWINT, MCTP1, MGAM, PDE8A, TTC32, HELB, ENO2, PDE4DIP, UTP20, NNAT, IRAK3, QSER1, MAST2, SMARCAD1, NUP37, PTER, NLRP3, FBXO3, ALG10, GNB4, PKN2, TMEM53, RASA1, STAC3, ERLIN1, TCAP, WDSUB1, PARM1, ANK1, GLB1L, PDE12, PARD6A, LMBRD2, ZNF292, LHFPL2, F12, FGD4, PNPT1, UBE2V2, IGFBP7, NFYB, NBL1, ZMPSTE24, TUBA8, ALCAM, TNFSF13, ANAPC10, RAB44, ADAM9, KCTD9, CCDC88A, ACCS, ZNF654, RUSC1, GP9, SLC35A3, PRKRA, MFHAS1, HELQ, GALNT3, MRPL47, PALS1, RHOBTB3, CUL5, TNFRSF8, RBM4B, CRY1, PPFIBP2, DPYD, IL17RB, HAL, MYL6B, SORD, MAFF, OSBPL11, RCHY1, CENPF, PHTF1, PM20D2, AKAP7, FLVCR1, GPX2, ALS2, ACAD11, CKS1B, IGIP, IRAG1, SPOPL, ATR, PECR, HSF2, ZMYM4, FNDC3B, VNN1, PPWD1, PTBP2, DROSHA, ZBED6, THAP9, NARS2, CRADD, PLD2, GPR155, FRA10AC1, HGF, ZSCAN16, MYBL1, UBR3, PIGK, ARHGAP11A, CCDC157, NMB, ASCC3, RSAD1, FOXRED2, OMG, MTREX, LARP1B, CDC27, NUP42, CLEC1B, ALG9, ERCC8, DISP1, CDC7, INHBB, RCN1, LTN1, ASGR1, FCHO2, TRIM9, GPD2, CDK17, DPP4, ADHFE1, ETV5, CAPN5, ZC3H12C, RBBP8, RHEBL1, SPATA6, AVPI1, MMP19, CEP63, PMS1, EHHADH, MMAA, PAM, ZZZ3, SDCCAG8, CITED4, DAAM1, OSGIN2, FASTKD1, DNAJB9, CCNYL1, RALGAPA1, PUS10, FBXW9, SOCS2, CD36, TAMM41, MTA3, BMP1, ZNF280D, QPRT, DONSON, LRRC58, KLHL7, HIBCH, DTWD1, SLC16A11, UBR1, SLC25A12, SMPDL3B, LIMS2, STAR, UBN2, ITSN1, SLC27A3, PLCD3, IFT25, TRMT6, TTC21B, CPAP, TGM3, CPNE8, WDFY3, LIN7C, HACE1, IL18R1, DNAAF19, GATM, PRC1, SIRT4, PKP4, SLC23A1, FRS2, CD1E, FBXO2, SLC26A8, NCAPG, ZNF569, CCDC17, SCRN3, RAB6B, CHML, P2RX7, HEMK2, CEP97, MIER3, ARHGEF12, KLHDC8B, RCN2, ATP6V1E2, IL17RC, DOP1A, CLSTN3, RDH5, CIT, CPT1B, ENO3, WDR35, PUS7L, BARD1, DISC1, POP1, PPM1N, DNAAF11, PHC3, MAP3K12, IMPACT, ABCD3, CREB5, APH1B, PLD1, BLTP3B, MAD2L1, TRIM16, KIF11, BLM, SEPTIN8, MYB, FCER1A, CDK7, CCNB1IP1, ZNF287, TRIP4, TMEM170B, SLMAP, TUBE1, DCLRE1A, PPM1J, CEP44, CPAMD8, ARL15, BAZ2B, HEATR5A, DUS4L, IFT172, TRIM58, EIF2AK4, GLYCTK, TOX2, HYCC2, BBS12, WRN, AHSP, SAMD14

Column: 41598_2019_53901_MOESM2_ESM.xlsx-S7-Unnamed_1
Caption: and the number of transcripts discovered for each dataset is summarized in Supplementary Table **S1**  Supplementary Dataset
Genes (163): HUNK, INSRR, LPIN3, GAS6, NRARP, SLC25A47, PODXL2, PAPLN, CDKN1C, MESP1, GGACT, SOX18, ANKRD63, KAZALD1, DKK1, STK32C, NPTX1, DDX11, GNAI1, CMTM8, FXYD7, CHCHD6, RRAD, ZNRF3, SERPINH1, AFAP1, EGR3, GAREM2, METTL27, ARHGAP23, TIMP3, PLXNA1, HIC1, TUB, CD276, CILP2, CHST1, SLC22A15, ZDHHC1, PADI3, TSPOAP1, SPINK7, CENPU, ZNF580, ALKBH8, EEF1A2, DOC2B, SAMD13, L3HYPDH, NUDT14, WFS1, CLIC3, MROH6, UBE2QL1, STXBP4, SDC3, KIF1A, GPC1, TERT, AGAP1, ZFR2, EGFL7, FAM133A, AKAP4, MESP2, SYT2, MYO19, ZNF829, JMY, DOK7, XRCC3, ATP8A2, DLL1, SDC1, DST, NEURL1B, SMIM17, ZNF853, RGS9, WHRN, VSTM2B, EGFL6, ASCL2, DDIT4L, ZNF462, TMEM47, SERPINB11, NLRP6, MEX3B, CDC50B, RNFT2, FAM170B, TTC22, TMEM240, NFIX, PKP1, NXN, WDR97, ADAMTS15, PRXL2C, PIDD1, IGF2, VGF, SLC2A11, FBXO5, CACNA2D2, PC, YY2, FBLIM1, PNMA1, NECTIN1, PIANP, ATP9A, FOSB, ASIC4, ZNF235, APC2, AIFM3, KLHDC8A, LYPLAL1, BOK, JAG2, WWC3, POU4F1, ALPK2, FAM110B, SLC20A2, DEPTOR, BRSK2, CNN3, IL11, HSPB9, SALL2, PWWP2B, ZBTB46, MBLAC2, PTPRH, GPR68, POLR3G, ISYNA1, LTBP3, LARGE2, SDK1, ATG10, AGPAT4, PRDM8, KIAA1614, SAPCD2, SPRN, LAPTM4B, PCYT1B, SP5, ADGRA2, SYNGR1, TWIST2, CHI3L2, BSPRY, UGT8, LTBP4, ABHD15, ZNF618, GPR180, RAB39B

Column: 41598_2019_53901_MOESM2_ESM.xlsx-S7-Unnamed_2
Caption: and the number of transcripts discovered for each dataset is summarized in Supplementary Table **S1**  Supplementary Dataset
Genes (184): CLDN18, TSKS, TRIM45, CRYAB, CHST7, NECTIN2, PECR, MARK1, LGI4, IFT25, HBEGF, PPP1R16A, CPT1B, PARD6A, FEZ1, YAE1, MDP1, EFHB, CMSS1, TMEM121B, BBS12, INSL3, RMI2, DNASE1L2, ACCS, SLC7A11, FBXW9, FBXO2, NBL1, ALG13, PLCD3, ALDH1A1, IQCB1, MTMR8, TRPT1, PPP1R3F, NBEA, ZNF205, PAQR7, RND2, CTRL, ENPP2, PRPS1, C4BPB, TMIGD3, MAP3K6, SPATA9, PCBP3, NUP42, SETMAR, AHSP, KRT24, STAP2, FSTL4, LRRC51, RANBP17, FNDC4, HNF4A, MAST1, CCDC154, CCNP, SPEM1, BAIAP3, DCDC2B, BCL2L2, WDR35, STMN4, STK39, NLGN3, ERAS, MTA3, MYL4, CACNG6, TAMM41, SDC4, DPYSL3, MCRIP2, RBM4B, IFT27, DNMT3L, CFB, XCL1, PPP1R36, ZFP69, SHBG, PTGES3L, FRA10AC1, DRC4, DNAAF4, TUSC3, RAD51, TMEM8B, TPST1, ZSCAN16, TGM3, RIBC1, TEPSIN, COX5A, CST6, TMEM220, LY6G5B, MND1, ABHD14A, RHEBL1, MFSD6L, ZNF93, CHRDL2, CDH24, RFX2, TF, MAOA, SPNS2, CFAP100, BMP1, CDO1, SEPTIN8, FAM149A, CIB3, COPRS, P4HA2, PM20D1, MMP9, RDH5, DENND2A, IGFBP7, LMO1, PPM1N, SLC27A3, GAREM1, NDUFAF2, DUSP26, PKLR, EXOC3L4, TLCD1, LRRC3B, REEP6, SAMD14, MAN1B1, PYGO1, TCEAL2, PRR29, OSGIN1, NNAT, BAZ2B, GAST, SLC2A10, FPGT, FFAR3, SLC16A11, FN1, ACTN3, CCR10, KLHDC8B, ZDHHC15, LAMB2, CHRND, WNT10A, HSPA1L, ASPHD2, TNS2, TEAD2, KLRB1, ZDHHC21, UBE2E2, CCNYL1, ENO2, HOXB6, SPA17, B4GALNT1, DBNDD1, ASS1, LDOC1, CENPL, TSPAN6, CLEC1B, CAPN13, CLIC2, TGFBR3L, QPRT, HSD11B1, DUS4L, GSTT2B, AREG, STAR

Column: 41598_2019_53901_MOESM2_ESM.xlsx-S7-Unnamed_3
Caption: and the number of transcripts discovered for each dataset is summarized in Supplementary Table **S1**  Supplementary Dataset
Genes (469): ZNF287, ERCC8, AASS, CHM, NHLRC2, SH3PXD2B, IGFBP2, HOXB7, EHHADH, CEP70, HELLS, SERPINF2, TMEFF1, CDK17, MOB3B, CAPRIN2, SKIL, CHIC1, TPPP2, GP9, CUL5, MINPP1, UTP20, CPAMD8, INHBB, DDHD1, UBR3, CENPF, FBXO10, CCDC126, TMEM267, F2RL3, GFOD1, PPFIBP1, ZNF613, PDE4DIP, SYP, CIART, SMPDL3B, LTF, PDGFRA, FANCM, AKAP7, ZMAT3, ZBTB26, GLA, IL1RAP, F12, HAP1, CEP44, TIAM2, EBF1, ZNF793, CRY1, DNAAF11, FGF22, CFAP119, MCC, FAM161A, SLC12A2, MYOF, PIBF1, CLDN12, PRTN3, CLSTN3, MYO9A, ZNF654, NR2E1, SPOPL, ZNF175, SRGAP1, TAFA5, DOCK5, THAP9, CKAP2, FLT3, WRN, PDE6H, ZC3H12C, OSBPL10, NDST3, IL1A, CCDC157, CCDC112, EPB41L1, KLHL20, RNF217, ANKRD37, NID2, STK36, MRAP2, OSCP1, RWDD3, PDE4C, ELMOD2, PLPP3, ERCC6L2, UBN2, HEATR5A, DECR1, CFAP54, FBXL4, GPR143, CHGA, KCNN3, CKAP2L, LIN7C, PRC1, ZNF449, ZNF280D, SEC24A, SLC23A1, PKN2, GORAB, BLTP1, PLEKHA8, IL27, CPNE8, PLEKHA5, HGF, TBX19, AFF2, USP33, ABCA1, TRIM9, KIT, POLK, CAPN14, KLHL27, CTTNBP2NL, CHDH, IMPG2, SCN3B, TNNC2, PRSS8, RAB6B, KLHL14, CEP97, SEMA6C, FZD5, TMEM205, ZNF569, PSMC3IP, USP31, BRMS1L, ANK1, WDR44, DQX1, LIF, DCLRE1A, ETFBKMT, AFAP1L1, AOC2, DHDH, PMVK, PALS1, ZNF436, ATP11C, PEX13, MGAM, GPD2, HEMK2, ASIC1, DROSHA, KIRREL1, BBS10, IL18R1, DOP1A, PREPL, METTL8, ARHGAP11A, CHML, ELAVL3, ARHGEF12, LRRCC1, ACVR2B, MPP3, YARS2, NOCT, ZMYM4, SLC26A8, SMARCAD1, PUS7L, CHMP2B, APH1B, GPAM, NLRC4, CCDC8, CAPN5, CLYBL, HAL, IL17RB, KLHL7, RBBP8, ASCC3, GH1, ADAM9, CASK, CARNMT1, AGL, ALPK3, SLC35A3, CPEB4, CHMP4C, DIRAS3, EVI5, HBM, TLCD2, INKA2, FMO5, AFG2A, LMBRD2, CMTR2, SCRN3, QTMAN, SDCCAG8, ZNF461, BRWD3, QSER1, SYPL2, RAB39A, RASA2, TMEM168, PDE6G, FAXC, ASGR1, IRAK3, FRS2, ZNF568, ZNF567, TXNDC2, SP4, RGN, LRRC36, MCUB, RAB40B, ADAMDEC1, VNN1, LNPK, QTRT2, MAFF, MTFR2, HACE1, TMEM170B, GPC3, GPR155, HYCC2, PLD1, FILIP1L, RDM1, FARP1, LIN54, LGR4, ZNF704, CCNB1IP1, SPDEF, USF3, TFB1M, KLF9, MYB, NDC1, KCTD7, LTN1, KIF18B, ZNF292, PROK2, ITSN1, BLTP3B, PM20D2, LMAN1L, SOX5, FAM234B, LY6G6C, TSHZ3, GALNT12, PIGA, ZNF697, BLM, BCAR3, CTRC, ZNF774, LZTS3, GRIK4, CTNND2, MMS22L, PCNX4, PKNOX2, ATR, NXT2, INTS2, MOV10L1, ELOVL6, ARID2, DCT, PRR11, SCARA5, CA9, ZNF23, SKP2, SLC49A4, FOXRED2, FANCI, HELB, A2ML1, STAU2, GPT2, SPDL1, DPYD, TRIM36, BARD1, COL17A1, GALC, RMP64, KIF11, DAAM1, PHLPP2, ARL15, TRIM58, RCN2, TMPPE, ATP7A, MANEA, ESPL1, SSPN, ALDOC, MANSC1, CCDC184, ACAD11, FAM167B, RFX7, CAPNS2, PHTF1, PDE8A, EFR3B, RGS16, PGBD5, EID3, SH3RF2, ANKRD66, BUB1, ZWINT, APBB2, NT5E, FNDC3B, MTERF1, MYZAP, SVIP, PPP1R14A, CCDC88A, KIF20A, NEB, MFHAS1, GPX2, PTER, MYEF2, TUBE1, SHISA3, IRAG1, ALKAL2, SLC35F5, USP46, SLC16A12, CASP8AP2, TRPM7, EBPL, PAPSS2, GATM, ZNF10, HIBCH, PRDM10, VPS54, VWA8, ATP1B1, SLFN12, CACNB2, POP1, LIMS2, CD36, DISC1, RALGAPA1, CCDC62, FCHO2, CERS1, ALS2, ARHGAP21, CIT, IFT74, CENPW, AURKC, TDRKH, TOX2, P2RX7, XK, SESTD1, OSBPL3, SEMA3B, RHBDL3, ETV5, MBD5, GNB4, TOGARAM1, NECTIN2, LARP1B, USP45, ACSL3, PPP1R9A, ZBED6, KCTD19, SLC22A13, CDC7, GP2, TRIM59, KYAT3, PDE12, ATAD2B, TCTN2, CCKBR, FSTL1, LRRC58, LHFPL2, FANCC, ZFP62, PDCD1LG2, PROX1, SLC8A1, GLMN, TRIM16, TASP1, FAM120C, SPATA6, AGTPBP1, PMS1, NF1, CREB5, TMEM67, PPARGC1B, DNAAF19, SPAG1, GRHL2, VANGL1, BMP6, PID1, FASTKD3, SCN8A, STK3, NLRP3, RND1, NUDCD1, MON2, KCNK10, CIDEC, FLVCR1, WDR47, NEBL, CFAP206, KCNJ16, GLYCTK, PUS10, ADPRM, LATS1, ENOX1, TRPS1, RMI1, SOS1, TTC21B, NFXL1, NPAS3, RSPH9, SRR

Column: 41598_2019_53901_MOESM2_ESM.xlsx-S7-Unnamed_4
Caption: and the number of transcripts discovered for each dataset is summarized in Supplementary Table **S1**  Supplementary Dataset
Genes (738): CSRP2, ZHX3, TEPSIN, CKS2, ZNF500, CNPY1, CEBPD, NIP7, TGFBR3, SEH1L, PALM2AKAP2, PLB1, SPOUT1, SNX13, GNG10, LAIR1, MDM4, IL4I1, HMGB1, EHBP1, ATXN7L2, ZNF16, EZH2, AMN, NAT14, ZNF407, ZBTB39, DPH6, ASTE1, PIGBOS1, YEATS2, CDC42BPB, KCNK7, CYS1, ZNF74, SCRN1, CHMP4A, NUP133, ZMYM5, MS4A15, CDC45, HDAC11, PDZD8, ZNF511, DLGAP5, THAP6, SAP30L, ZFAND2A, TMED8, HES4, COQ8A, ZNF865, PON1, HDAC4, NXPE3, SMC2, LSM4, TUBB2A, USP42, YJEFN3, PAX2, LY6E, SCAMP1, ALG8, ACOD1, PADI4, PHLDA3, CDC37L1, GTF2A1, CADM1, SNX29, ATP23, DCUN1D3, EARS2, CCDC146, ZNF177, ABCC4, PPL, DPP7, CCDC71L, TMEM204, NRGN, TMEM35B, ING3, ADAM8, FBXO17, A4GALT, TSC22D1, GNB1L, MOB2, ATXN1, CAMKK1, ELANE, NME1, TNIP2, ERBIN, KREMEN1, EIF4E2, DGCR6L, ZAR1L, SLC4A8, SYTL4, PIGM, MIDEAS, CASS4, PCNX1, DAGLA, SLC46A1, NAPRT, DNAJC30, ALDH3B1, RXRA, TOM1L1, DCAF1, ADAP1, SYS1, THAP12, GALNT2, PPP1R12B, MZT1, HDAC9, IFT54, ANXA13, DECR2, HYKK, MRPL58, CTSD, DPYSL2, ZNF132, BTN2A2, TAC3, TMED9, TMEM160, SDR42E1, DHX33, SZT2, BRD4, ZNF783, BUD31, UBL5, CYSRT1, TSC22D2, VIPR1, CLCN7, GGCT, L3MBTL2, GPR25, INPP5E, CCDC142, ZFP64, BICRA, PGM2L1, DIP2C, TBC1D16, KCNAB1, TNFSF13B, KIF16B, NLGN2, BHLHE41, TBC1D9, ATP5IF1, HINT1, RINT1, NEK4, ARMCX5, CATSPERQ, SLC10A7, SIGLEC5, DENND4C, TFEC, C1R, MSANTD4, ZNF800, KLF1, PANK1, CLCN4, LONRF1, MOSPD1, CTU1, EPS8L2, NACC2, MED18, SLC6A4, DGCR2, CBFA2T2, HSPE1, SYT8, WASHC1, MXD4, CLTRN, RNF112, MOSPD2, RC3H1, STS, GATA2, GOLPH3, ART5, PDGFA, LCN2, ZFP41, BTN3A3, COMT, KIF12, FXYD6, COQ8B, METTL26, SPNS3, SEPSECS, PPARA, MMP1, WDR5B, POLR2L, TMEM179, GNG2, ZNF184, CD48, SULF2, SKIC3, UPK1A, NPHP4, ARL10, MRM3, ITPR3, GARRE1, CCM2L, TEP1, TH, AFG2B, FRY, DUSP14, PRSS2, OXA1L, BCAP29, CDK14, PPBP, SUCNR1, FBXW5, SPRY2, TP53INP2, TUBG1, TRIM47, EPHX2, AMIGO2, ZNF362, INAFM1, ATP2B4, MED15, MAPK11, ZSCAN25, BCAS2, WDR24, IQCE, ZNF579, OCRL, GABPB2, CRELD2, PACRGL, NTRK1, SLC13A4, NPHS1, SLC12A7, HCAR2, NAPEPLD, GPIHBP1, CEBPZOS, MCF2L, TUBB4B, SEPTIN5, ANKRD23, FANCG, PSD3, CGAS, GP1BB, SMAD5, ATAD2, SLC25A44, MT3, FBXO30, SCN2B, DIPK1B, SAG, SLC24A3, DCPH1, TOMM70, HMGN1, REPIN1, UBE2D1, YY1AP1, ABCC3, STYXL1, EFCAB9, KYAT1, TJAP1, BEX3, YBX3, ZNF516, CRLF2, NR2C1, LRIG2, ZNF446, NCAPH, ZNF282, MBTPS2, ATP4B, HFE, TCEANC, TAOK2, TRMT5, ZNF316, SPSB2, AP1AR, RAP2A, DOCK1, ERRFI1, KAT14, RNF138, CCDC9, ZNF8, RUBCNL, NAXE, CCNB1, DCAF10, MICAL3, DUSP4, CAPS, KCNH2, TRMU, SLC25A22, HIC2, CBLN3, SPRED2, TMEM235, MMGT1, SLC22A23, HAVCR2, MAMDC4, PJA1, LIPC, RAB33B, FMC1, ACVR1, KLRF1, TULP4, THAP7, CLEC12A, CNOT12, RASSF5, PHF13, CCDC91, VMP1, CLEC4D, RPUSD1, SCD, PLEC, PTDSS2, PTPN7, SSR1, ELAPOR1, HASPIN, FBXW12, CENPI, TMCC2, ZNF470, TPRA1, PARP6, PLEKHD1, STAM, CCDC34, KAT5, KLHL26, RAET1E, GRK2, LRRC71, GRTP1, EEF1AKMT1, LETM2, ZNF575, TRABD2B, CELSR2, PDIK1L, TOR4A, NYNRIN, AFDN, ZKSCAN4, ETFRF1, ENOSF1, FNDC10, ZNF584, PHF6, MNMIP1, GNB5, FUT7, TUBA1A, MCAM, GZMA, TSTD3P, SH3RF1, PAQR3, TRIM3, NME3, CLEC16A, OSCAR, TSEN15, TMEM268, TUBA1C, KCNK13, SPEG, GGT1, AKAP13, RHPN2, VWF, IKZF4, TEX14, TRIM65, TAF9B, ZBTB16, MTHFD1L, ZBTB21, ZNF250, ZNF572, CGREF1, LMTK2, SELENOI, SLC6A8, ISCA1, BEX5, FAM220A, MIS18A, KIF13B, REC114, ITPRID2, CAMTA1, NDUFAF8, SRD5A1, EIF5A2, MTM1, PAM16, SYNGAP1, COPS9, CHST11, TMEM81, HRH2, BST2, ARHGAP45, CRIP1, NOXA1, SH2D1B, CASD1, GATA4, JUP, PIM3, KCNQ5, DOT1L, MYCL, DNAJC12, LNP1, TARM1, RFLNB, CD99L2, TRIO, SRRM2, ZNF639, FAM117B, SEZ6L2, PTPA, EEA1, SLC38A6, HJURP, ADARB1, TCHP, GNG7, SEC61G, GON7, GPATCH1, FAM89A, LCOR, TMC6, TMEM163, AHDC1, HTRA1, MVB12B, SCARF1, ARHGAP6, CSGALNACT1, LIG4, CNNM4, CTF1, NME9, VCP, DMKN, KLHL22, MCRIP1, PTPRF, THEM6, POGLUT3, PTMS, IKBIP, FAM228B, RAB3D, SH3YL1, MAGED2, SMARCC1, THAP5, HIVEP3, MMD, HSD11B1L, ZNF444, WDCP, CACNA1I, PEX19, GHSR, LDHA, METTL25, PPP3R1, RPL37A, CNOT9, PUS7, ZNF488, RACK1, NDUFAB1, EOGT, TMTC4, ZFHX2, FAM217A, TIMM13, PRUNE1, CENPH, PRKAR1B, ZNF322, FNIP2, DAG1, PFAS, SLC23A2, MRPL12, EI24, PAPOLG, MMP25, CD38, ZNF473, ZSWIM3, ZNF786, TAB3, ANKRD13C, DLG3, KCTD3, PNO1, TOMM6, LBHD1, SMKR1, TJP1, ZNRF2, MRPL23, MXRA7, SPATA2, LRRN4CL, CDYL2, LACTB2, NANP, BICDL1, FAM91A1, APC, PGGHG, PKM, ATP5F1E, SP6, MRM2, CCDC66, RAB43, FBXL6, KCTD18, MAGI3, MLLT11, USP28, TOLLIP, CHAC2, SLC35E4, ZBTB34, MIGA2, ASTL, ZSCAN21, FHIP2A, TACC3, ZNF148, SKA2, CELF5, NEU3, PMF1, TICAM2, CYTH3, KIAA1671, PHLPP1, SNAP29, RAB11FIP5, GDF11, BHLHA15, TOMM7, HK2, MTCL2, MISP3, GFRA4, SETDB2, CXCL12, IDS, YPEL4, COPS2, ZNF140, SNTB2, GXYLT1, MCRIP2, HLX, ZNF451, SGO2, GRK3, IFT57, CSF2RA, ALAS2, GTF3C6, TXNRD3, UTP11, PTPN21, NEK1, GIMAP8, CDCA4, CCDC120, PRR5, TAF1B, PCNX3, CLOCK, KLHL28, PDE4A, IL9R, MARK2, BCDIN3D, SCNM1, TEX22, ABCA10, UAP1L1, EDEM3, PHLDA1, ANKRD13D, RPS28, DUSP28, SYT7, CEP112, ATP5MK, ATG14, EPB41L3, RPP40, TRMT13, NDST1, ARL5A, ESR1, NINL, FNIP1, ADM2, HIKESHI, LURAP1L, GOLM2, ITPRIPL2, TADA2B, LDLRAD3, KDM5B, EFL1, CTH, FBRSL1, MFSD11, EXOC6B, NUDT22, PGLYRP1, PHLDB1, SLC22A5, IRS2, CARMIL2, SLC30A1, NAXD, ZNF703, TAS1R3, RPAP2, KCNC3, MBTD1, TMEM131L, ROCK2, GP6, GAB3, SPICE1, TMSB10, NIPSNAP3A, IFFO2, ATP10A, TSNARE1, FXYD1, SLC41A3, PADI2, OGFRL1, GPN3, SAMTOR, ADCK1, OLIG1, SLC19A2, HAUS6, TRIM33, SLC25A42, RCC1L, RNF157, MARVELD1, CCDC187, TMEM158, WDR5, CFDP1, PTAR1, TNXB, SLC30A7, PPP2R3B, KIF20B, ARB2A, CD209, DUSP15, DEXI, ZBTB42, EPS8L1, EFNB1, P4HA3, KCTD1, WDHD1, SOD3, ABHD17B, CDC42BPG, ZNF71, ZNF212, PTGER2, RIDA, GATAD1, COLGALT1, RNPEPL1, KIF3C, FCRL1, SAMD9, SRPRB

Column: 41598_2019_53901_MOESM2_ESM.xlsx-S7-Unnamed_5
Caption: and the number of transcripts discovered for each dataset is summarized in Supplementary Table **S1**  Supplementary Dataset
Genes (231): DNPH1, ATP13A2, ARHGAP19, ITGAD, MCRIP1, GRK2, GPNMB, CYBB, NAXE, IL33R, RACK1, POR, DNAAF2, ZNF596, MICAL2, CD70, NCEH1, RIDA, VWA5B2, CSTB, CARMIL2, NME2, STAT5A, ACAD10, GK, GNAQ, DHTKD1, CCL1, ZNF200, VNN2, CD200, TOM1L2, CABIN1, RBM14, ARHGEF18, TOMM70, RASGEF1B, SERHL2, COPS9, KYAT3, RPL34, PCTP, JMJD7, PAICS, INF2, RNASE4, RUBCNL, CORO2A, SGO2, RHPN1, TRA2B, HSPA1A, PCNX1, RBBP9, USP18, ACOD1, CNOT9, CRYBA4, GCNT2, NAXD, ARHGAP45, WFIKKN2, TMEM35B, LRP11, PGGHG, KSR1, SLC25A34, HILPDA, CCL27, EEF1AKMT1, MS4A7, TRIAP1, P2RY11, MICA, CFDP1, BEX3, MYO18A, IFITM3, AFDN, CDCA5, FABP7, CHPF2, PTPA, CFAP44, GRAMD4, TFF2, MLN, AFMID, SURF1, AGO4, D2HGDH, LDHA, MLKL, FAHD2A, H3-3B, SNAP47, HOMER2, ABHD10, NIPAL4, LY6G6D, STAB1, SLPI, NEIL2, LYZ, CST3, ITGA10, PRUNE1, TREX2, UBL7, SFR1, TVP23B, SERPINB8, PCNX3, MAGIX, PLXNB2, MACF1, NINJ2, ZKSCAN1, PNPLA1, COQ8B, MLPH, POM121C, CPA3, CCL2, TUBA4A, PF4, IFT43, ZNF689, SLC25A6, KIFC3, CRYZ, ACOT13, HES2, MCUB, OAS1, FGFR1, MIGA2, ZNF688, C1RL, MRPL58, H3-3A, DCAF1, ATAD3A, AVIL, PBX4, H2AZ1, UTP11, DCXR, SIRPB2, APOBEC3F, EXO5, COX15, GSDMB, FBXO6, RFLNB, BICDL1, SERPINB10, GPR62, TMEM176B, ZNF75A, ATP23, ICAM2, ABCA6, ZNF45, BCOR, CD1D, GLIS3, ARHGEF10L, DOK4, B4GALNT4, SERPINA1, KCND1, IFI16, C4BPA, WHRN, CLEC4A, GPR183, TRAPPC3L, EXD3, AKR7A2, GBP5, P2RY10, VMO1, SGK3, COQ8A, GSTP1, RCE1, UQCRH, ABCF1, EFCAB8, FCGR2B, PYROXD2, CNTROB, XPNPEP2, HMGN4, ASIP, JRK, CRIP2, CFAP91, PEDS1, RCC1L, CLEC2D, KIF17, MRM3, CCL7, SDR16C5, SPECC1, KYAT1, GRK3, ETFRF1, QSOX2, CHRNB1, SMN2, PCBD1, FNTB, DGCR8, TMEM213, ZFP28, RANBP2, MRM2, THY1, TALDO1, ERBIN, PPP1R3E, TRIM34, ZNF239, GPHRA, LGALS12, TPSB2, FCGR3A, UBE2E1

Column: 41598_2019_53901_MOESM2_ESM.xlsx-S7-Unnamed_6
Caption: and the number of transcripts discovered for each dataset is summarized in Supplementary Table **S1**  Supplementary Dataset
Genes (282): ALG10, MIER3, TIMMDC1, BRD10, ZPBP2, ABCD3, ATG5, HCFC2, CITED4, DKKL1, MMAA, PRX, MTF2, ANAPC10, ZSWIM6, TCAP, WDSUB1, TNFRSF17, DONSON, SCMH1, MCM10, FGD4, NPL, NEK2, SIGLEC11, DNAJC24, HSDL2, ORC3, UBR1, CDC27, TMEM216, CELA1, ANKRD2, HELQ, DNAJB9, DCAF6, REL, PRKRA, MYBL1, EGFL8, DUS2, PIK3CB, UCHL3, IGSF1, SLC38A5, PPWD1, ATP6V1E2, TTC32, KIF2C, FASTKD5, MRC1, NDUFAF4, TIMM8A, MTX2, PNPT1, GNPDA2, ORC5, PRIM1, LSM8, APOO, ALKBH2, ANKRD34A, ASF1A, DTWD1, MTIF2, TEKT2, OSGIN2, TUBD1, TBK1, WWC1, RNFT1, MTREX, IDNK, EIF2AK4, ZNF346, FST, PLA2G4A, IL17RC, FOCAD, ECSCR, RBM41, ALMS1, BORCS7, DCUN1D1, CRADD, HEATR3, THAP8, INHBA, P2RY12, NUPR2, MMP19, WDFY3, HYAL2, WASHC3, ZNF696, COPZ2, DENND6A, TSLIG3B, PON3, SMOC1, ALG9, GLB1L, SLC35E3, CWC27, LPAR6, NCAPG, PPFIBP2, STRBP, PELI2, SLC25A14, PARM1, CPAP, HSF2, NPHP1, NAA35, MYL6B, PIGF, GCHFR, LZTFL1, RPAIN, PHC3, CCIN, METTL23, PPP2R3C, FAM199X, RSAD1, ZNF180, NEK8, PLPP1, SLC9B2, RHOBTB3, POGLUT2, PTX3, OMG, NHEJ1, AQP11, CEP83, CKS1B, RASA1, CREM, FASTKD1, METTL13, EMSY, PTBP2, ASB12, MTERF2, CEP78, PIR, MAST2, CD1E, CSPP1, MED14, RCHY1, PSAT1, KIFAP3, CDCA3, AVPI1, PAM, TNFSF12, TNFRSF8, FBXO3, AZU1, GSS, PKP4, FRZB, MOB1B, CEP350, NARS2, PCGF1, VPS50, CENPT, KCTD9, FUCA2, PLD2, RUSC1, MPO, TNFSF13, NMB, PEX3, DNAJC13, IFT172, TCEAL1, DPP4, GALNT3, HAGHL, GKAP1, TUBA8, FCER1A, UBE2V2, OSBPL11, SOCS2, MAD2L1, TINAGL1, ALCAM, LSMEM1, SLC25A33, IL18, MCTP1, SLMAP, RCN1, TXNDC17, FKBPL, CEP63, CIDEA, DOLK, HDHD3, SPATS2L, GCSH, SORD, TTLL5, KBTBD7, TRMT6, IL1R2, CPNE9, MAP3K12, PPM1J, CHUK, PRIMPOL, SLC44A1, NUP37, EXT1, CEP41, CETN3, ATP6V1G3, XRCC4, ZMYND10, CCDC17, RAB44, SEPTIN4, GCA, IGIP, STAC3, SNX14, IMPACT, NFYB, ADHFE1, FOXM1, ORC1, TRIP4, DLD, CDK7, SGPP1, PIGK, CDC6, BBS2, BORA, ADGRE1, RORA, SERPINC1, ACO1, SPAG5, ZZZ3, C3AR1, KRABD2, DISP1, DCUN1D4, GANC, CCNT2, RLF, P2RY14, MRPL47, PDS5B, CCDC24, ITGAV, TMEM53, CIBAR1, LIPT1, ERLIN1, TEX30, ZMPSTE24, SLC25A12, SDAD1, ACTA1, MAGEH1, SIRT4, SMG8, UBXN8, ENY2, RAD54L, TM7SF2, ENO3, SRSF12

Column: 41598_2019_Article_53901.nxml--Geep_vs
Caption: genes are commonly expressed in all three animals (more detailed summary in Supplementary Table S**3**)  Genes expressed in the geep that matched only the paternal or maternal reference genome, cross-referenced with the geneimprint databaseAMPD3ATP10AB4GALNT4CDKN1CEGFL7GLIS3GPTGRB10HSPA6IGF2KCNQ1PON1PRIM2TH
Genes (9): MT-CYB, MT-ND3, MT-ATP8, B2M, MT-ND4, MT-ATP6, UBB, MT-CO3, MT-ND4L

Column: 41598_2019_Article_53901.nxml--Geep_vs_1
Genes (10): RPLP2, RPLP0, RPS16, CD74, RPS7, CRIP1, TMSB4X, RPS15, RPSA, RPL27

Column: 41598_2019_Article_53901.nxml--Sheep
Genes (10): UBA52, RPS11, RPS26, RPS8, RPLP0, GNLY, RPS15, B2M, RPS7, RPS27

Column: 41598_2019_Article_53901.nxml--Goat
Genes (10): GPX1, CD74, RPLP0, RPS29, RPS27, RPS8, TMSB10, RPS7, TPT1, ACTB

Column: 41598_2019_Article_53901.nxml--Gene
Genes (14): IGF2, ATP10A, GLIS3, CDKN1C, AMPD3, KCNQ1, PRIM2, EGFL7, B4GALNT4, GRB10, GPT, TH, HSPA6, PON1
